Source: Rummagene, which extracts columns of genes from supplementary tables. Genes are given as human symbols even where the study used another organism, and not in the table's order.

Genes (37): STAT3, GSTM1, CDH1, ERBB2, NFKB1, MMP2, PIK3CA, CYP2E1, CD44, TP73, AKT1, CCND1, BIRC5, CDKN1A, BCL2, MMP9, CTNNB1, PTEN, IL6, ERCC2, GSTP1, GSTT1, XRCC1, HSPA1A, ERCC1, EGFR, VEGFA, TP53, CCR7, TP63, HIF1A, CDKN2A, OGG1, CYP1A1, NAT2, BSG, PTGS2
Column: baw026.nxml--Gene
Caption: HNSCC-related genes, with TP53 and EGFR being the first two genes of this list (**Table 1**)  Top HNSCC-related genesCD4CXCL12CXCL14CYP2D6DAPK1ERCC4ERCC5FASLGFGF2FN1HGFHMGB1IGF1RIL10IVLJAG1KRT19LGALS1MIR375MTRNME1NQO1PARK7PCNAPTK2RHOCSMAD4SNAI1STAT1TGM3TIMP2TLR4TYMSVCANXPCXRCC5

Genes (36): MKI67, SOX2, AURKA, MTOR, SPP1, MMP3, RASSF1, CDKN1B, MYC, TERT, MMP1, HSP90AB1, DNMT3B, S100A7, PECAM1, TNF, TWIST1, MGMT, FAS, BMI1, RELA, ADH1B, MET, XRCC3, MLH1, NOS2, ITGAV, CTTN, EPHX1, VEGFC, RB1, ADH1C, TGFB1, MTHFR, NOTCH1, SLC2A1
Column: baw026.nxml--Gene_1

Genes (37): MDM2, ALDH2, MTDH, PLAU, SRC, ENG, ABCB1, MSH2, CDK2AP1, HPSE, ANXA2, PROM1, RAD51, CDK4, CDK2, EPHA2, FOXM1, XIAP, CASP3, SKP2, ITGB1, MAPK1, CXCR4, CSTA, CAV1, H3-3A, KRAS, S100A4, CYP1B1, CD82, FHIT, CA9, TIMP3, KRT14, CXCL8, CASP8, LAMA5
Column: baw026.nxml--Gene_2

Genes (35): XRCC5, CD4, LGALS1, NME1, RHOC, XPC, SMAD4, IVL, TLR4, VCAN, TGM3, IGF1R, CXCL12, FN1, STAT1, PTK2, ERCC4, MTR, TYMS, PCNA, NQO1, CXCL14, KRT19, HGF, DAPK1, PARK7, ERCC5, HMGB1, CYP2D6, SNAI1, FGF2, JAG1, FASLG, IL10, TIMP2
Column: baw026.nxml--Gene_3

Paper: PMC4806539
